Paper: PMC4654818
Source: Rummagene, which extracts columns of genes from supplementary tables. Genes are given as human symbols even where the study used another organism, and not in the table's order.

Column: 12864_2015_1989_MOESM10_ESM.xlsx-sig_genes_merge_30_04_2014_csv-Unnamed_8
Genes (1372): AAAS AADACL2 AAK1 AAR2 ABAT ABCA1 ABCA5 ABCC1 ABCC4 ABHD4 ABL2 ABLIM1 ABRAXAS2 ACAA2 ACAP2 ACD ACER3 ACOT8 ACSF2 ACSL1 ACTG1 ACTN1 ACTR1B ACVR2A ADAM11 ADAMTS7 ADORA1 ADRA1B AFF2 AGT AGXT2 AHCTF1 AHCY AHCYL1 AKAP10 AKAP11 AKAP12 AKAP17A ALDH1A1 ALDH1L1 ALDH4A1 ALG2 ALKBH5 AMBP AMOT AMZ2 ANAPC15 ANGPT1 ANKH ANKRD13B ANKRD22 ANKS4B ANPEP ANTXR2 ANXA2 ANXA5 ANXA8 AOPEP AOX1 AP4E1 APEX1 APLF APOBR AREL1 ARF3 ARF5 ARFGEF2 ARHGAP18 ARHGAP24 ARHGEF1 ARHGEF16 ARHGEF2 ARHGEF3 ARHGEF6 ARL8A ARMH3 ARNT2 ARRDC4 ASAH1 ASF1B ASNS ASPM ATAD2B ATF3 ATF6B ATG101 ATG4C ATOSB ATOX1 ATP10A ATP10D ATP2B3 ATP5ME ATP5MJ ATP5MK ATP6V0A1 ATP6V0D2 ATP6V1D ATP7A ATP7B ATXN2L AUP1 AURKAIP1 AURKB B3GALT1 B3GLCT B4GALT4 B9D1 BACH1 BANF1 BASP1 BCAR1 BCDIN3D BCL10 BCL2 BCL6 BCL7A BCS1L BDKRB1 BDKRB2 BGN BHLHE40 BICD1 BIRC7 BLMH BLTP1 BNC2 BNIP3 BPNT1 BRD2 BRWD3 BTBD8 BTG2 BUB3 BYSL C1S C1orf198 C2CD5 C4orf46 C7orf25 C9orf72 CA5B CADM4 CALB1 CALD1 CALR3 CAPN9 CARD10 CARF CARHSP1 CASP10 CASP2 CATSPERD CAVIN3 CBS CBX3 CCDC120 CCDC160 CCDC17 CCDC186 CCDC190 CCDC47 CCDC82 CCDC93 CCL2 CCN1 CCN2 CCNC CCND3 CD109 CD207 CD248 CD276 CD36 CD40 CD44 CD9 CDC14A CDC14B CDC20 CDC34 CDC37L1 CDC42EP1 CDC42EP3 CDC6 CDCA7 CDH5 CDK1 CDK8 CDKL2 CDKL5 CDKN1A CDR2L CDT1 CEBPB CELF2 CELSR1 CENPE CENPM CENPT CENPV CEP250 CEP290 CEP83 CEP85L CES3 CFAP300 CFAP43 CFH CFLAR CGNL1 CHAC1 CHD8 CHFR CHML CHSY1 CISD1 CKS2 CLDN1 CLDN4 CLNS1A CLOCK CLTCL1 CLTRN CMAS CMIP CMTR2 CNDP1 CNOT2 CNPY4 COASY COBLL1 COL13A1 COL4A1 COL4A2 COL5A1 COL5A3 COL6A1 COL6A3 COLEC11 COMT COMTD1 COQ8A COQ9 COTL1 COX10 COX20 COX6A1 COX6B1 COX7A2 COXFA4 CPEB2 CPEB3 CPN1 CPVL CREBL2 CRIM1 CRY1 CRYAB CRYM CRYZ CSF1 CSNK2B CSRNP1 CSRP1 CSTF3 CSTPP1 CTNNAL1 CTSC CTSH CTSO CWC22 CX3CL1 CXCL10 CXCL8 CXCL9 CYB5A CYB5R3 CYP39A1 CYSTM1 CYTL1 DAB2 DALRD3 DAPK2 DBNDD2 DCAF11 DCAF6 DCDC2 DCTN6 DDIT4 DDR1 DDX51 DENND2D DENND4A DEPDC1B DKK3 DLC1 DLD DLG5 DMD DMTN DNAI7 DNAJB4 DNAJB8 DNAJC28 DNAJC6 DNASE1 DOCK9 DPAGT1 DPP4 DPP8 DPYSL2 DSG2 DST DTX4 DUSP1 DUSP4 DUSP5 DUSP6 DUSP7 DYNC1H1 DYNC1LI2 DYNLT3 E2F1 E2F3 EBP ECE1 EDIL3 EDNRA EEF1G EFEMP1 EFHD1 EFNA5 EGLN1 EGLN2 EHD4 EID1 EIF1 EIF2AK2 EIF2AK3 EIF3D EIF3F EIF3K EIF4EBP1 EIF5AL1 EIF6 ELF3 ELF5 ELOB ELOC ELOVL5 ELOVL6 ELOVL7 ELP5 EMP1 EMX2 ENC1 ENKUR ENPP2 ENPP4 ENTPD5 ENTPD7 ENY2 EPAS1 EPHA2 ERAP1 ERBB3 ERCC1 ERCC4 ERCC6L2 ERLIN1 ERMP1 ESCO1 ESPL1 ETS1 ETS2 ETV3 ETV4 EXOC1 EXOC6 EXOSC5 EXTL2 F2RL1 FAAP100 FAM107A FAM149A FAM151B FAM171B FAM174A FAM20C FAM217B FAM241B FAM43A FAM81A FANCF FANCG FASTKD4 FBL FBXL6 FBXO27 FBXO5 FBXO9 FDPS FER FERMT1 FGF18 FGL2 FHL2 FHL5 FIRRM FIS1 FKBP14 FLNC FMO5 FN1 FN3K FNIP1 FOLH1 FOS FOSB FOSL1 FOSL2 FOXA2 FOXJ1 FOXJ2 FOXM1 FOXO1 FRMD4A FRMD6 FRRS1 FSCN1 FSD1L FSTL1 FTH1 FXYD1 FXYD5 FYTTD1 FZD4 FZD5 G3BP2 G6PD GAB1 GABARAPL1 GALK1 GALK2 GALNT11 GALNT13 GALNT18 GALNT7 GALNT8 GAN GANC GAPDH GAS7 GASK1B GBE1 GCC2 GCLC GCLM GDPD2 GGH GINS1 GIT1 GIT2 GJB1 GNAI1 GNAS GNB2 GNB5 GNPDA1 GNPDA2 GOLGA1 GOLGA4 GOLGB1 GOPC GOSR1 GPAM GPATCH2 GPCPD1 GPNMB GPR68 GPR75 GPRC5A GPRC5C GPRIN3 GPSM2 GPT2 GRB14 GRB7 GRHL1 GRK4 GRN GSR GSTP1 GUK1 HARBI1 HAUS5 HAUS8 HAVCR2 HDAC5 HECTD1 HERC4 HES1 HHEX HIBCH HINT1 HINT3 HIP1R HK2 HMGA1 HMGA2 HMGB2 HMGB3 HNRNPA0 HNRNPH1 HOOK1 HOXA13 HPSE HROB HS1BP3 HSD11B2 HSPA4L HSPG2 HUNK HYAL2 HYCC1 ICAM1 ID3 IDH1 IDH2 IDH3G IER2 IFFO1 IFIT2 IFT27 IFT57 IGFBP6 IL18 IL7 ILF3 IMP4 IMPA1 IMPACT IMPDH1 INAVA INHBA INHBB INPP4B INSIG2 INTS1 INTS6 IQCB1 IQGAP3 IRF2BP1 IRF2BP2 IRS1 ISCA2 ITGA2 ITGA3 ITGA6 ITGAV ITIH2 ITIH5 ITPA ITPRID2 ITPRIP JADE2 JAG1 JTB JUP KAT6A KCNAB2 KCNJ16 KCNMB4 KCNN4 KCNS3 KIAA0232 KIAA0586 KIF13A KIF13B KIF16B KIF18B KL KLF11 KLF5 KLHDC8B KLHL13 KLHL14 KLHL28 KLHL30 KLHL5 KLHL8 KLHL9 KPNA2 KRCC1 KRT7 KRT8 KRT80 LACC1 LACTB2 LAMA1 LAMB2 LASP1 LBH LCA5 LDAH LENG8 LFNG LGALS1 LGALS8 LGALSL LIF LIFR LIG1 LIG4 LIMK2 LIPA LMBRD2 LMCD1 LMO7 LOXL1 LOXL2 LPCAT4 LPIN2 LRP2 LRP6 LRR1 LRRC1 LRRC36 LRRC47 LRRC58 LRRC8A LSM3 LSR LTBP1 LTBP3 LTBP4 LTO1 LURAP1L LZTS2 MAB21L3 MACC1 MAGI3 MAN2A1 MANBA MAP1A MAP2 MAP2K3 MAP3K1 MAP3K5 MAP3K8 MAP4K3 MAPK7 MAPRE3 MARCKS MARCKSL1 MATN2 MB21D2 MBOAT1 MCM2 MCM3 MCM4 MCM5 MCM6 MCM7 MDFIC ME1 MED15 MED25 MED30 MEF2D MEGF9 MEIS3 MERTK MESD MFGE8 MFN1 MFSD1 MGST3 MICAL2 MICU1 MICU3 MIEF1 MIF MKNK1 MLF2 MME MMP11 MMP13 MMP2 MMP23B MMS22L MND1 MNT MORC3 MOSPD2 MPST MRAS MRPL11 MRPL21 MRPL38 MRPL40 MRPS28 MRS2 MS4A13 MSANTD4 MSI2 MT-CO2 MT-CO3 MT-CYB MT-ND3 MT3 MTIF2 MTMR14 MTR MTSS2 MTX2 MUTYH MYADM MYB MYBL2 MYL12B MYL9 MYO10 MYO18A MYO1B MYO1C MYO1E MYO3A MYO5A MYO9A MYOG MYOM1 N4BP2 NAA25 NABP1 NAGPA NAP1L3 NARF NAT1 NCBP3 NCDN NCEH1 NCOA1 NCSTN NDEL1 NDRG1 NDRG3 NDRG4 NDUFA3 NDUFB11 NECTIN3 NEDD8 NEGR1 NEK1 NEK10 NEK4 NEK7 NEU2 NEURL1B NEXMIF NEXN NF2 NFAT5 NFE2L2 NFKB2 NFKBIA NGRN NHLRC3 NHSL1 NIBAN2 NICN1 NIP7 NIPSNAP1 NIPSNAP3A NME1 NME2 NME4 NME9 NMT2 NOL6 NPHP1 NPR1 NR2F2 NR3C1 NR3C2 NR4A2 NRG1 NRM NT5C2 NT5DC2 NTNG1 NUDT13 NUP160 NUP205 NUP43 NUP93 NXPE3 NXPH3 NXT1 OAF OAS3 OLFML2B OSBPL9 OSGIN1 OSR2 OTUD3 OTUD4 OTUD6B OXR1 P2RY2 P3H2 PAIP2B PALD1 PALLD PALMD PALS1 PAPSS1 PAPSS2 PARP14 PARP9 PARVA PASK PATZ1 PCCB PCGF5 PCK2 PCNA PCTP PCYT1B PDCD2L PDE3B PDE4B PDE4D PDGFB PDGFC PDGFD PDGFRA PDK4 PDLIM1 PDLIM7 PDP1 PDPN PDZD2 PDZK1 PELP1 PES1 PFAS PFKFB4 PGM5 PHC2 PHF2 PHF3 PHF7 PHGDH PHKA1 PHLDB2 PHTF1 PIEZO2 PIF1 PIGG PIGR PIGX PIH1D1 PIK3AP1 PIK3R3 PIP4P2 PIPOX PIR PITX2 PKD2 PKNOX1 PLA1A PLA2G4A PLAGL1 PLAU PLAUR PLB1 PLCD3 PLCH1 PLEKHA1 PLEKHA2 PLEKHA7 PLEKHG2 PLEKHH2 PLOD2 PLP2 PLPP3 PLPP7 PLS1 PLS3 PLSCR3 PLVAP PLXNA3 PLXND1 PMP22 PNPLA6 PNPLA8 POGK POGLUT2 POLA2 POLD2 POLD4 POLR2F POLR2H PPARGC1A PPIL6 PPM1H PPM1L PPP1CA PPP1R11 PPP1R14B PPP1R18 PPP1R3E PPP1R3F PPP2R2C PPP2R5A PRDM16 PRDX6 PRKAA1 PRKAA2 PRMT1 PROM1 PRRG4 PRX PRXL2A PSAT1 PSCA PSEN1 PSMA4 PSMA7 PSMB3 PSMG2 PSMG4 PSTPIP2 PTGFR PTGS2 PTP4A1 PTP4A2 PTP4A3 PTPRG PUS7 PUS7L PWWP3B PXK PXMP4 PYM1 RAB10 RAB4A RABAC1 RABEP1 RABGAP1 RABL6 RANBP17 RAP2B RAPGEF2 RAPGEF3 RASGEF1B RASSF6 RASSF8 RBM11 RBM4 RBM41 RBP4 RCAN1 RCCD1 RCE1 RCL1 RCN1 RCOR3 RDH10 RDH12 REEP2 RELL1 REST RETREG1 RFC3 RFTN1 RFWD3 RFX3 RGS10 RGS3 RHOJ RHOV RIMOC1 RIMS2 RIN2 RING1 RIOK3 RIT1 RMDN1 RMI2 RNF11 RNF113A RNF115 RNF13 RNF14 RNF144B RNF19B RNF44 RNF6 RNPS1 RPA3 RPL12 RPL14 RPL15 RPL18A RPL19 RPL23A RPL26 RPL28 RPL35A RPL38 RPS10 RPS13 RPS14 RPS16 RPS19 RPS20 RPS23 RPS28 RPS29 RPS5 RPS6 RRAD RRAGC RRAS2 RRM2 RRM2B RRP1B RSPH1 RTL10 RTP4 RUFY1 RUFY2 RUNX1 RUNX1T1 RUVBL2 S100A11 SAA1 SAMD4A SAMD9L SAT1 SBF1 SCARA3 SCEL SCP2 SDAD1 SDC2 SDC4 SEC11C SEC61G SECISBP2L SELENBP1 SELENON SEMA3F SEMA4C SENP7 SERPINC1 SERPINE1 SERTAD1 SERTAD4 SESN2 SETBP1 SF3A1 SF3B4 SFN SH3BGRL2 SH3BGRL3 SH3BP4 SH3GL2 SH3KBP1 SHFL SHISA4 SHMT2 SHOC2 SIAH1 SIM1 SKA1 SKP1 SLAIN2 SLC12A9 SLC16A12 SLC16A4 SLC16A5 SLC20A2 SLC22A2 SLC22A23 SLC22A3 SLC23A1 SLC25A12 SLC25A30 SLC25A39 SLC25A46 SLC26A6 SLC29A1 SLC2A1 SLC2A9 SLC30A4 SLC33A1 SLC38A5 SLC38A9 SLC39A10 SLC3A1 SLC3A2 SLC40A1 SLC43A2 SLC60A1 SLC6A8 SLC6A9 SLC7A1 SLK SMAD1 SMAD3 SMAD7 SMAD9 SMARCA1 SMARCD3 SMG1 SMTN SMURF1 SNAI1 SNRPD2 SNRPD3 SNRPF SNRPG SNTA1 SNTB2 SNU13 SNX13 SNX14 SNX25 SNX27 SNX29 SNX7 SOCS7 SOD1 SOS1 SOS2 SOSTDC1 SOX4 SOX6 SP2 SPAG9 SPATA6 SPCS2 SPIDR SPNS3 SPRED3 SPRY2 SPRYD3 SPTLC2 SPTLC3 SRSF7 SSB SSR4 SSX2IP ST8SIA4 STARD8 STEAP4 STK3 STOM STRADB STRN STRN3 STT3B STX6 STXBP2 STXBP6 STYX SUCLG2 SULF1 SUN2 SUZ12 SWT1 SYDE2 SYNPO SYTL2 TACSTD2 TANK TAOK1 TAX1BP1 TBC1D12 TBC1D8B TBC1D9 TBK1 TBX2 TCF19 TCN2 TDP1 TEAD2 TEAD4 TECR TELO2 TESK1 TFAP4 TGFBI TGIF1 TGM2 THOC3 THRB THSD4 THSD7B TIMP1 TK1 TKT TLK1 TLR1 TM4SF1 TM4SF20 TMEFF2 TMEM106B TMEM109 TMEM120B TMEM131 TMEM132A TMEM132B TMEM139 TMEM144 TMEM156 TMEM213 TMEM258 TMEM260 TMEM59 TMEM63A TMEM98 TMF1 TMIGD1 TMLHE TMTC1 TMTC2 TNFRSF12A TNK2 TNS1 TOR1AIP2 TOR2A TOX TP53 TPM4 TPMT TPRKB TPST2 TRAK2 TRIM37 TRIM47 TRIM8 TRIOBP TRIP11 TRIR TRMT13 TRMT61A TRPM7 TRPT1 TSC1 TSC22D1 TSC22D2 TSLIG1 TSPAN5 TSPAN8 TTBK2 TTC21B TUBA4A TUBAL3 TUBB TUBB4A TUFM TWF1 TXNIP TXNRD1 TYMS UAP1 UBALD1 UBALD2 UBASH3B UBB UBE2B UBE2G2 UBE2L3 UBE2S UBE2T UBL5 UBR2 UBR3 UCK2 UCKL1 UGDH UGP2 UGT1A1 UNG UPP1 UQCC2 USO1 USP10 USP27X USP36 USP47 USP8 USP9X UTP4 UVRAG VASP VAV3 VCPIP1 VEPH1 VGLL4 VIM VLDLR VNN2 VPS13A VPS13B VPS13C VPS13D VPS28 VPS36 VPS41 VPS45 WDFY3 WDR13 WDR20 WDR44 WDR7 WIZ WNT1 WNT5B WSB1 WWC1 WWP1 WWTR1 XIAP XPO6 XPR1 XRCC4 YBX3 YIPF2 ZBTB35 ZBTB38 ZBTB5 ZC3H12A ZC3H12C ZFYVE16 ZHX3 ZMYND19 ZNF106 ZNF134 ZNF148 ZNF180 ZNF189 ZNF217 ZNF248 ZNF318 ZNF358 ZNF366 ZNF503 ZNF516 ZNF564 ZNF570 ZNF630 ZNF638 ZNF652 ZNF699 ZNF710 ZNF800 ZNF804B ZNF879 ZNHIT1 ZNHIT2 ZSCAN25 ZSCAN29 ZSWIM5 ZYG11B ZYX ZZEF1
